Paper: PMC5907153 (part 2 of 2)
Source: Rummagene, which extracts columns of genes from supplementary tables. Genes are given as human symbols even where the study used another organism, and not in the table's order.

Column: 12918_2018_530_MOESM1_ESM.xlsx-mod26sub1-x
Genes (50): ACTN4, AGMAT, AKT2, ANKRD27, BLVRB, C19orf47, CAPNS1, CEBPG, COX6B1, EGLN2, EID2B, EIF3K, FBL, GPI, ITPKC, LIN37, LSR, MED29, MRPS12, NFKBIB, NUMBL, PAF1, PAK4, PDCD2L, PDCD5, PEPD, PLD3, POLR2I, PPP1R14A, PRX, PSENEN, RAB4B, RABAC1, RBM42, RHPN2, RPS16, RYR1, SARS2, SERTAD1, SERTAD3, SHKBP1, SIRT2, SLC7A9, TBCB, THAP8, TIMM50, TMEM147, USF2, ZNF302, ZNF567

Column: 12918_2018_530_MOESM1_ESM.xlsx-mod27sub1-x
Genes (14): ALDH3B2, BNIPL, CGN, EPN3, ERBB3, F11R, GRHL2, LAD1, NECTIN4, PCDH1, RAB25, RAB3D, SP1, TFAP2C

Column: 12918_2018_530_MOESM1_ESM.xlsx-mod28sub1-x
Genes (15): ARMCX3, ATRX, GLA, IL13RA1, LAMP2, LTBP4, MORF4L2, PJA1, PRPS1, RAP2C, RBM41, TSPAN6, UBQLN2, UPRT, WDR44

Column: 12918_2018_530_MOESM1_ESM.xlsx-mod29sub1-x
Genes (8): ANKRD13B, BSN, DIRAS1, GNG7, MAPK11, MAPK8IP2, STX1A, SYP

Column: 12918_2018_530_MOESM1_ESM.xlsx-mod29sub2-x
Genes (7): ADD2, CDK5R1, DBN1, FADS1, SOX4, TUBB3, USP22

Column: 12918_2018_530_MOESM1_ESM.xlsx-mod2sub1-x
Genes (294): AACS, ACAD10, ACIN1, ADCK5, AFF4, AHCTF1, AHNAK, AKAP13, ALDH7A1, AMIGO3, ANKFY1, APPL1, ARID1A, ARL6IP4, ASXL1, ATOX1, ATP6V0D1, ATPAF1, ATXN2, B4GALT7, BBX, BDP1, BMI1, BNIP1, BOP1, BRAP, BRD8, BRWD1, C8orf33, CACNB3, CAMKK2, CANX, CAST, CBFA2T2, CBX1, CCDC14, CCDC92, CCNC, CCNL1, CDC23, CDK2AP1, CENPP, CEP290, CEP350, CGGBP1, CHFR, CHMP2B, CHRAC1, CINP, CKAP4, CLINT1, CLIP1, CLK4, CLTB, COL18A1, COL7A1, CSNK1A1, CSNK1A1L, CSNK1E, CSTF1, CTNNA1, CTNND1, CTTN, CYC1, DCTN4, DDX27, DDX41, DDX46, DDX55, DGAT1, DHX37, DIAPH1, DIDO1, DLGAP4, EEF1D, EHMT1, EP300, EP400, ERGIC1, ESRRA, EVI5, EXOSC4, EXT1, FADD, FAM53C, FBXL4, FBXL6, FBXO21, FBXO38, FBXW11, FBXW8, FCHO2, FNBP1L, FNBP4, FOXN2, FOXO3, G3BP1, GCN1, GEMIN5, GIT2, GLTP, GOLGA3, GOLIM4, GOSR1, GPAA1, GRK6, HARS2, HDAC3, HERC2, HIGD2A, HIP1R, HIPK1, HNRNPU, HOOK1, HSF1, IK, IL10RB, KHDC4, KIAA1191, KIF3B, KMT5B, KPNA5, KPNB1, LARP1, LARS1, LMAN2, LMBR1L, LSM11, LSM14B, LTA4H, MACF1, MACROH2A1, MAGI1, MANEA, MAP3K1, MATR3, MCM3AP, MCM9, MDN1, MED1, MED13L, MED7, MGAT4B, MIER1, MPHOSPH8, MPP3, MRPL22, MRPL49, MTF1, MTF2, MVK, MYH14, MYO15B, MYSM1, NAGK, NAP1L1, NBPF3, NCALD, NCOR2, NDUFB9, NF1, NFAT5, NFE2L1, NOC4L, NOL8, NOPCHAP1, NOTCH3, NPHP3, NPM1, NUCLEOLIN, NUFIP2, OAZ3, OGT, OXSR1, PBRM1, PCMTD2, PCNT, PEBP1, PFDN1, PHIP, PLAGL2, PLEKHF2, PNN, POFUT1, POGZ, POLR3B, PPFIA1, PRDM4, PRELID1, PRKCD, PRRC1, PTK2, PTP4A3, PTPN11, PUF60, PURA, PUS1, PXN, PYCR3, QTRT2, RAB22A, RACK1, RAPGEF6, RARS1, RBBP6, RBM19, RBM27, RBM5, RBM6, RC3H1, REL, RHOC, RIOX2, RNF146, RO60, RPL26L1, RSRC2, RUFY1, RYBP, SACK1H, SAFB2, SAR1B, SART3, SBNO1, SCRIB, SEC31B, SESN1, SF1, SFXN1, SHARPIN, SLC12A2, SMAD5, SMARCC1, SMG1, SNX24, SON, SS18L1, SSH1, SSH3, STX16, STX6, SUZ12, SYNJ1, TAF1, TAF3, TAF4, TAOK1, TARDBP, TBC1D9B, TCEAL1, TCERG1, TCHP, TCTN2, TGFBRAP1, TM9SF4, TMCO6, TNIP1, TNRC6A, TPR, TRIM41, TRIM52, TSPAN17, TTC1, TTC3, TTC4, TUT4, UCKL1, UIMC1, ULK1, UNC119B, VAPB, VDAC1, VPS28, VTA1, WDR82, WSB1, XTBD1, ZBTB43, ZC3H3, ZC3H7B, ZCCHC8, ZGPAT, ZNF10, ZNF124, ZNF16, ZNF250, ZNF26, ZNF34, ZNF346, ZNF354A, ZNF407, ZNF7, ZNF706, ZRANB2

Column: 12918_2018_530_MOESM1_ESM.xlsx-mod30sub1-x
Genes (11): AMOTL2, CLDN1, EFEMP1, EPHA2, ESR1, ID3, PHLDA1, PLK2, RND3, TPBG, TRIB2

Column: 12918_2018_530_MOESM1_ESM.xlsx-mod31sub1-x
Genes (25): ANXA1, BCL3, CCL20, CD55, CEBPD, CXCL1, DEPP1, DUSP10, DUSP5, FOS, GADD45A, GPRC5A, IER3, IL1A, JUNB, LYST, MAFF, NFKBIZ, PF4, S100A12, S100A9, SOCS3, STING1, TNF, TNFAIP3

Column: 12918_2018_530_MOESM1_ESM.xlsx-mod32sub1-x
Genes (16): B3GNT3, C1orf116, CX3CL1, DTX4, FGFBP1, FOXQ1, FXYD3, JAK3, KRT19, KRT4, LAMA3, LAMB3, LAMC2, S100A2, S100A4, S100A6

Column: 12918_2018_530_MOESM1_ESM.xlsx-mod33sub1-x
Genes (28): ARIH2, C1GALT1, CCDC12, CCM2, CDCA7L, CHLSN, CHST12, COXFA4, EIF3B, GNA12, INTS1, INTS15, IQCE, KLHL7, NUDT1, NUP42, PHF14, PMS2, PRKAR1B, PSMG3, RAC1, RAD54L2, RBM6, RPA3, TSPAN13, USP42, VPS41, YKT6

Column: 12918_2018_530_MOESM1_ESM.xlsx-mod34sub1-x
Genes (6): ATP5PF, ATP5PO, MRPL39, MRPS6, SOD1, USP16

Column: 12918_2018_530_MOESM1_ESM.xlsx-mod35sub1-x
Genes (22): ANXA13, AR, ATG16L1, CD200, DIPK2A, DOK7, DTYMK, EIF4E2, FARP2, FOLR1, MSLN, PDZK1IP1, PLSCR4, PODXL, PSIP1, RETREG2, RPE, RSPO1, SEC16A, SLC19A2, TGFA, TNNT2

Column: 12918_2018_530_MOESM1_ESM.xlsx-mod37sub1-x
Genes (37): ACE2, CCDC126, CEACAM6, CHPF, CTPS2, DDX3X, EIF1AX, FASTKD4, FLNA, FSCN1, GEMIN8, HDAC5, HUS1, KLHL15, MPZL1, MRPS24, NIPSNAP2, NUDCD3, PNPLA4, POLA1, PPIA, PRPS2, PURB, RBBP7, REPS2, RPS6KA3, SENP8, SMC1A, SMS, SRF, SUMF2, TRAPPC2, TTYH3, UBE2D4, USP9X, ZMIZ2, ZNRF2

Column: 12918_2018_530_MOESM1_ESM.xlsx-mod39sub1-x
Genes (22): ABHD11, BAZ1B, BUD23, C1orf116, CLDN3, CLDN4, HDAC11, KRT7, MBD2, MDH2, MYO5B, PDAP1, PKP3, POR, RCC1L, RHOF, SCNN1A, TJP3, TMEM120A, TNFRSF1A, YOD1, YWHAG

Column: 12918_2018_530_MOESM1_ESM.xlsx-mod43sub1-x
Genes (6): APP, LIMK1, PFDN6, PPP1R8, PRPF19, TAF15

Column: 12918_2018_530_MOESM1_ESM.xlsx-mod43sub2-x
Genes (6): AMMECR1L, CCDC93, ERCC3, IWS1, PTPN4, SAP130

Column: 12918_2018_530_MOESM1_ESM.xlsx-mod44sub1-x
Genes (13): CCKBR, CDKN1C, CLIP3, L3MBTL3, MAGED1, MAGED2, MAGED4B, MPDZ, PRTFDC1, SCGB2A2, SYT11, TRO, WNK3

Column: 12918_2018_530_MOESM1_ESM.xlsx-mod45sub1-x
Genes (40): ARNT2, BAMBI, BMP7, CDH2, CFB, DTX1, EFNB3, FBXO17, FXYD6, FYN, FZD2, GLI1, GLI2, GPRASP1, GPX7, HIF3A, IGFBP2, IGFBP5, ITM2C, KALRN, KCNG1, KCNIP1, KIT, LAMA1, LRP4, MACROH2A2, MEST, MEX3B, OBSL1, PLAAT4, PLEKHG2, PRSS16, RASL11B, RHOBTB1, SMO, SMTNL2, TCF7L1, TNFRSF19, TPST1, ZNF423

Column: 12918_2018_530_MOESM1_ESM.xlsx-mod46sub1-x
Genes (22): CD82, CYBA, DACH1, GKAP1, LGALS3, MARCKSL1, MEX3A, MST1R, MUC5B, NMT2, ODC1, PTK6, REEP6, RILP, S100A11, SERPINA1, SFN, SPR, STEAP3, TNFRSF18, UNC93B1, WASF1

Column: 12918_2018_530_MOESM1_ESM.xlsx-mod49sub1-x
Genes (7): DNAJB12, HK1, MRPS16, PCBD1, SGPL1, TYSND1, VCL

Column: 12918_2018_530_MOESM1_ESM.xlsx-mod4sub1-x
Genes (9): CHGB, CRMP1, GDAP1, KCNC1, OLFM1, PNMA2, PTPRN2, STMN3, STXBP5L

Column: 12918_2018_530_MOESM1_ESM.xlsx-mod50sub1-x
Genes (125): ACSBG1, ADD1, AFF1, AGR3, ANAPC4, ANKRD17, ANKRD45, ASPNAT, ATP5ME, C1orf87, C22orf23, C6, CCDC33, CCDC87, CCNG2, CD47, CETN2, CFAP100, CFAP206, CFAP300, CFAP65, CNOT6L, CTBP1, DEUP1, DNAH9, DNAI2, DNAJB14, DNALI1, DRC9, DUSP19, DYNLRB2, EFHC2, FBXL13, FBXL2, FBXO36, FILIP1, FIP1L1, FLACC1, FOXJ1, FRYL, FSIP1, G3BP2, GAK, GRPEL1, IFT56, IFT57, IFT88, IQCH, JHY, KCNRG, KIAA0232, KIF3A, KIF6, KLF3, KLHL32, LCA5, LETM1, LRP2BP, LRPAP1, LRRC46, LYAR, LZTFL1, MAK, MAPK15, MBD3L1, MLF1, MNS1, MORN3, MRFAP1L1, MXD4, MYCBPAP, NME7, NPHP1, NSD2, NUP54, ODAD1, PACRG, PCGF3, PDS5A, PIH1D2, QDPR, RAB36, RABL2A, RBPJ, REST, RGS12, RNF4, ROPN1L, RPGR, RUFY3, RUSC2, SCARB2, SH3BP2, SLAIN2, SLBP, SPA17, SPAG8, SPATS1, SPMIP6, SRP72, SSH2, STBD1, STK33, TBC1D1, TCP11, TCTN1, TEKT2, THAP6, TIGD4, TMEM128, TMEM190, TMEM33, TMEM67, TRIM55, TSGA10, TSPOAP1, TTC29, UGDH, USP46, UTP3, WDR1, WDR54, WFS1, ZFP2, ZMYND10

Column: 12918_2018_530_MOESM1_ESM.xlsx-mod51sub1-x
Genes (26): ANKRD6, AQP9, BBOX1, CLU, CRYAB, CSF1R, DENND2B, GAS2, HSPB2, KCTD12, LTC4S, NETO2, NPR1, OLFML2A, PDZK1IP1, PI3, PTGDS, SALL1, SCARA3, SPOCK2, TGM1, THRSP, TNNT2, TYROBP, VSIG4, WFDC2

Column: 12918_2018_530_MOESM1_ESM.xlsx-mod52sub1-x
Genes (6): HOXB13, HOXB4, HOXB5, HOXB6, HOXB7, HOXB9

Column: 12918_2018_530_MOESM1_ESM.xlsx-mod56sub1-x
Genes (14): ARMCX1, ARMCX2, BEX1, BEX2, BEX3, BEX5, GPRASP2, MAGEE1, NAP1L2, NONO, RAB39B, TCEAL2, TCEAL4, TRPC1

Column: 12918_2018_530_MOESM1_ESM.xlsx-mod57sub1-x
Genes (14): AMBP, APOA1, APOB, CRIPTO, DCT, HBG1, HBZ, HEMGN, IGF2BP1, KLF1, NR0B2, POU5F1, RHAG, TTR

Column: 12918_2018_530_MOESM1_ESM.xlsx-mod58sub1-x
Genes (22): ABCG5, ALPP, CDH9, DNMT3L, FAM9B, FGF23, GDA, GFI1B, HAND1, HBQ1, HGD, MS4A3, NPPB, NR1H4, NXF3, PKLR, POU5F1, PRAP1, SERPINA7, SLC12A3, SLC2A2, SULT2A1

Column: 12918_2018_530_MOESM1_ESM.xlsx-mod59sub1-x
Genes (15): ANKZF1, ASB1, ATG4B, ATG9A, BCS1L, DNAJB2, DNPEP, EIF4E2, HDAC4, PNKD, PPP1R7, RETREG2, SCLY, SMARCAL1, STK25

Column: 12918_2018_530_MOESM1_ESM.xlsx-mod5sub1-x
Genes (101): ABCF1, AGPAT1, ALDH5A1, ANKS1A, BRD2, BTN2A1, C6orf89, CCHCR1, CDC5L, CDYL, CUL7, CUTA, DAXX, DDAH2, DDR1, DHX16, DSP, E2F3, EEF1E1, EXOC2, FAM8A1, FANCE, FARS2, FKBPL, FLOT1, FRS3, GMDS, GNMT, GPLD1, GTF2H4, HIVEP1, HMGA1, HNRNPA0, HSD17B8, HSP90AB1, ILRUN, KCNK5, KIF13A, KLC4, KLHDC3, LSM2, LYRM4, MEA1, MED20, MIS12, MRPL14, MRPL2, MRPS10, MRPS18A, MRPS18B, MSH5, NFKBIL1, NFYA, NOL7, NUDT3, PAK1IP1, PBX2, PFDN6, POLR1H, PPIL1, PPP1R11, PPT2, RGL2, RING1, RIOK1, RIPK1, RNF5, RNF8, RPP40, SIRT5, SKIC2, SLC39A7, SNRPC, SRPK1, SSR1, SUPT3H, TAF8, TBC1D22B, TBC1D7, TBCC, TEAD3, TJAP1, TMEM14B, TMEM14C, TMEM63B, TRIM26, TRIM39, TUBB, TXNDC5, UBR2, VARS1, VARS2, VPS52, WHR1, ZBTB22, ZKSCAN3, ZKSCAN4, ZNF165, ZNF76, ZSCAN12, ZSCAN16

Column: 12918_2018_530_MOESM1_ESM.xlsx-mod60sub1-x
Genes (13): ABLIM1, BAG3, BCCIP, CTBP2, DHX32, ECHS1, MTG1, PLEKHA1, PPP2R2D, RAB11FIP2, SEC23IP, UROS, ZNF511

Column: 12918_2018_530_MOESM1_ESM.xlsx-mod61sub1-x
Genes (7): APLP1, CHGB, KCNH2, SNAP25, SYT4, SYT5, UNC13A

Column: 12918_2018_530_MOESM1_ESM.xlsx-mod62sub1-x
Genes (16): ABCF2, ARHGEF5, CHCHD3, CNOT4, CUL1, EXOC4, GCC1, KRABD3, LUC7L2, MKLN1, NUP205, REPIN1, SSBP1, ZNF212, ZNF398, ZNF746

Column: 12918_2018_530_MOESM1_ESM.xlsx-mod64sub1-x
Genes (211): ABCC6, ABCG5, ADAM11, ADAMTSL5, ADH4, ADORA2A, ADPRH, AFP, AGT, ALB, ANKRD24, ART3, ASCL1, ATP2A3, BAAT, BCAN, BIRC7, BLID, BMPR1B, BOC, C10orf90, C1orf94, C4BPB, CA1, CACNA1H, CALCR, CDA, CDH5, CDH9, CEACAM5, CGA, CIB3, CLIC5, COLEC10, COX4I2, CPA4, CPB2, CRB2, CRIPTO, CRYBA1, CTSG, CYGB, CYP27A1, DAZ1, DCT, DCX, DDN, DDX3Y, DLK2, DLX2, DNMT3L, DPF3, DRD5, DUSP9, EDA2R, EGFL6, ELAVL3, EN1, EPHA5, EPO, ERN1, ESRRB, F5, FABP2, FABP7, FAM9B, FCN3, FGB, FGF23, FGFR4, FGG, FGL1, FSD1, FTCD, G6PC1, GABRB2, GATA2, GCKR, GFI1B, GLYCTK, GNB3, GP6, GRAP2, GRIA4, GRIP2, GSG1, HAAO, HAND1, HBQ1, HEMGN, HNF4A, HOXC11, HOXD13, HPD, HPX, HTR1D, IGSF1, IHO1, INHBE, INSM1, IRAK2, IRF6, ISL2, KCNG3, KCNIP2, KCNJ3, KCNJ4, KCNJ5, KDR, KIAA0408, KIF21B, KLF1, KLK2, KNG1, KRT33B, KRTAP3-1, L1TD1, LIN7A, LTB4R, MAP1A, MAP2K7, MAPK12, MASP1, MEIS1, MPP2, MS4A3, MYH2, MYH6, MYH7, MYL1, MYPN, NEFL, NEFM, NKX2-2, NLRP5, NPPB, NPTX1, NR0B2, NR1H4, NR2E1, NR5A1, NRIP3, NRXN1, NXPH3, OSGIN1, OTX2, PAH, PAPPA, PAX3, PDE6H, PDZD4, PFKFB1, PIPOX, PIWIL2, PKLR, PKN3, PLP1, PLXNB3, PRAP1, PRG2, PROC, PSG5, PTPRZ1, RASD2, RHAG, RHEBL1, RND1, RSPO2, SCGN, SCNN1B, SERPINA6, SERPINA7, SERPINF2, SERPING1, SHBG, SLC12A3, SLC1A7, SLC2A2, SLC38A3, SLC6A4, SLC9A5, SOX10, SPMAP2, SPTA1, STAT5B, STON2, SULT2A1, SYN2, SYT10, SYT3, SYT7, SYTL5, TAC3, TAL2, TERT, TF, TFAP2B, TPTE, TRIM49, TRIM7, TRPM1, TRPV6, TSGA10IP, TTLL6, UPK3A, VIL1, VWF, WNK4, WNT1, ZIC3, ZNF488

Column: 12918_2018_530_MOESM1_ESM.xlsx-mod67sub1-x
Genes (7): IVL, KRT1, PKP1, SERPINB2, SERPINB3, SERPINB4, SPRR3

Column: 12918_2018_530_MOESM1_ESM.xlsx-mod68sub1-x
Genes (12): DDN, DUSP9, FOXH1, FSD1, FTCD, GNB3, ICAM4, PIPOX, TERT, TFR2, TRIM10, TRIM15

Column: 12918_2018_530_MOESM1_ESM.xlsx-mod69sub1-x
Genes (6): BCAR3, GSTM1, GSTM2, GSTM3, GSTM4, GSTM5

Column: 12918_2018_530_MOESM1_ESM.xlsx-mod6sub1-x
Genes (73): ACAD11, ADAT2, AFDN, AHI1, AMD1, BCLAF1, CCDC28A, CCNC, CD164, CDC40, CITED2, DCPH1, DMTF1, DYNLT1, ECHDC1, EPM2A, FAM120B, FBXL4, FBXO30, FOXO3, FUCA2, GTF2H5, GTF3C6, HACE1, HBS1L, HDAC2, IBTK, KATNA1, LATS1, MANEA, MAP3K7, MAP7, MED23, MRPL18, MTHFD1L, MYO6, NPHP3, NT5DC1, NUP43, PCMT1, PDCD2, PEX3, PEX7, PGM3, PREP, PSMB1, PTPRK, RARS2, REPS1, RMND1, RNF217, RTN4IP1, RWDD1, SANBR, SEC63, SERAC1, SERINC1, SF3B5, SH3BGRL2, SHPRH, SLC35A1, SMPD2, SYNCRIP, TBP, TBPL1, TCP1, TFB1M, TPD52L1, TRAF3IP2, TSPYL1, USP45, VTA1, ZBTB2

Column: 12918_2018_530_MOESM1_ESM.xlsx-mod70sub1-x
Genes (16): ATP5IF1, CASP9, DHDDS, GALE, MFN2, PARK7, PEX14, RPA2, RPL22L1, TAF12, TSLIG1, USP48, VPS13D, YTHDF2, ZCCHC17, ZNF593

Column: 12918_2018_530_MOESM1_ESM.xlsx-mod71sub1-x
Genes (19): CDS2, CRLS1, CSNK2A1, FAM110A, FKBP1A, IDH3B, ITPA, MKKS, MRPS26, NSFL1C, NXT1, PANK2, PTPRA, SNX5, SRXN1, TBC1D20, TRMT6, ZNF133, ZNF343

Column: 12918_2018_530_MOESM1_ESM.xlsx-mod72sub1-x
Genes (46): ADIPOR2, AEBP2, ATF7IP, BMAL2, CAPRIN2, CCDC91, CDKN1B, COPS7A, DCP1B, DDX47, DERA, DUSP16, DYRK4, EMG1, ENO2, EPS8, FAM90A1, FGFR1OP2, FKBP4, FOXJ2, HEBP1, HTR7, ING4, LDHB, LRP6, LTBR, MED21, MGST1, MRPL51, MRPS35, NCAPD2, NDUFA9, NECAP1, PHB2, PHC1, PTPN6, RAD52, SPSB2, STK38L, STRAP, TPI1, TULP3, USP5, VAMP1, WBP11, WNK1

Column: 12918_2018_530_MOESM1_ESM.xlsx-mod73sub1-x
Genes (9): CLNS1A, FCHSD2, GAB2, MRPL48, NARS2, PAK1, RAB6A, THAP12, UVRAG

Column: 12918_2018_530_MOESM1_ESM.xlsx-mod76sub1-x
Genes (124): ABL2, ACBD3, ADAM15, ADAR, ADSS2, ALDH9A1, APH1A, ARF1, ARHGEF11, ARHGEF2, ARID4B, ARV1, ATF6, B4GALT3, BLZF1, BOLA1, BPNT1, C1orf35, CACYBP, CCT3, CEP350, CHD1L, CLK2, COP1, COPA, DAP3, DARS2, DEGS1, DPM3, DUSP12, DUSP23, EDEM3, ENSA, EPRS1, EXOC8, F11R, FBXO28, FH, FLAD1, GBA1, GGPS1, GNPAT, GPATCH4, H3-3A, HAX1, HNRNPU, HSD17B7, IARS2, IKBKE, INTS3, INTS7, KHDC4, KIFAP3, MCL1, MEF2D, MIA3, MRPL24, MSTO1, NAXE, NCSTN, NIT1, NME7, NR1I3, NUP133, NVL, OTUD7B, PARP1, PBXIP1, PI4KB, PIGC, PIGM, PIP5K1A, PMF1, PMVK, POGK, POGZ, PPP2R5A, PRDX6, PSEN2, PSMD4, PYCR2, PYGO2, RAB3GAP2, RARA, RBM34, RCOR3, RO60, RRP15, RUSC1, SCAMP3, SCNM1, SCYL3, SDHC, SELENBP1, SF3B4, SHC1, SLC25A44, SLC39A1, SNX27, SRP9, SSR2, TAF1A, TAGLN2, TARBP1, TIMM17A, TMCO1, TOMM40L, TOR1AIP1, TOR1AIP2, TOR3A, TPR, TRIM11, TSNAX, UAP1, UBE2Q1, UFC1, USP21, VAMP4, VPS45, VPS72, WDR26, YY1AP1, ZNF687, ZNF691

Column: 12918_2018_530_MOESM1_ESM.xlsx-mod78sub1-x
Genes (14): CLMB, DOK5, ELF5, FOLR1, GAS6, GATA6, KLK10, KLK5, KLK6, KLK7, KLK8, PTGS1, RNF186, WT1

Column: 12918_2018_530_MOESM1_ESM.xlsx-mod79sub1-x
Genes (7): ADAM9, FGFR1, LSM1, NSD3, PLEKHA2, PLPBP, RAB11FIP1

Column: 12918_2018_530_MOESM1_ESM.xlsx-mod8sub1-x
Genes (29): ACP1, ADAM17, ADI1, ASB3, BABAM2, CPSF3, DDX1, DHX57, DNMT3A, DTNB, E2F6, EIF2B4, EIPR1, HADHA, ITGB1BP1, KLF11, LAPTM4A, PDIA6, PRKD3, PUM2, RNF144A, RPIA, SH3YL1, SLC4A1AP, SRBD1, SUPT7L, TAF1B, THADA, USP39

Column: 12918_2018_530_MOESM1_ESM.xlsx-mod9sub1-x
Genes (34): BIN3, BNIP3L, C8orf48, CCDC25, CHMP7, DPYSL2, DUSP4, ENTPD4, EPHX2, FBXO25, INTS10, INTS9, KCTD9, KIF13B, LONRF1, MCPH1, MGLL, MTMR9, MTUS1, NAT1, NPAS2, PCM1, PDE9A, PINX1, PPP1R3B, RBPMS, REEP4, SH2D4A, TNFRSF10A, TNFRSF10B, TNKS, VPS37A, WRN, XPO7
